Source: Rummagene, which extracts columns of genes from supplementary tables. Genes are given as human symbols even where the study used another organism, and not in the table's order.

Genes (16): APAF1, CASP6, IFNG, TNF, IGF1, MAG, TNFRSF11B, NFKB1, BMF, MCL1, BIRC3, TP53, CYLD, PARP1, CFLAR, CASP2
Column: srep29297-s2.xls-Table_S2_2-Table_S2_2_List_of_16_genes_significantly_modulated_in_scramble_and_siSTAT3_groups
Caption: Supplementary Table S2

Genes (16): IL15, IL5, CCL5, CCL2, IL10, EGF, IL13, IL4, VEGFA, CXCL10, HGF, IL2, CXCL9, IL17A, IL6, IL7
Column: srep29297-s2.xls-Table_S2_3-Table_S2_3_Variation_of_cytokines_profile_in_human_primary_macrophages_infected_with_H37Rv_for_24h; srep29297-s2.xls-Table_S2_4-Table_S2_4_Variation_of_cytokine_profile_in_siSTAT3_human_primary_macrophages_compared_to_scramble_upon_M_tuberculosis_infection
Caption: Supplementary Table S2

Paper: PMC4935992
